Paper: PMC9125083
Source: Rummagene, which extracts columns of genes from supplementary tables. Genes are given as human symbols even where the study used another organism, and not in the table's order.

Column: Data_Sheet_1.docx-7-10_genes_with_Z_3
Caption: preparation and testing, antipsychotic therapy, clinical behaviors, and treatment response assessment were shown in **Supplementary Materials and Methods**  Click here for additional data file
Genes (10): CHRNA3 CYP26B1 DOC2A DPYD DRD2 MED19 NCAN NUTF2 PTN ZSCAN2

Column: Data_Sheet_1.docx-7-9_genes_with_Z_-3
Caption: preparation and testing, antipsychotic therapy, clinical behaviors, and treatment response assessment were shown in **Supplementary Materials and Methods**  Click here for additional data file
Genes (9): ARL3 ATP2A2 DND1 GATAD2A HCN1 MAD1L1 OSBPL3 SATB2 SRPK2
